Paper: PMC5539942
Source: Rummagene, which extracts columns of genes from supplementary tables. Genes are given as human symbols even where the study used another organism, and not in the table's order.

Column: IJI2017-6089425.nxml--Gene
Caption: comparison with control group (0.05 versus 0.87 relative expression levels, resp., p = 0.01, **Table 5**)  Real-time RT-PCR resultsCXCR4SDF1aCCL19CCL21CCR7
Genes (5): GAPDH CCL19 CXCR4 CCR7 CCL21
